Paper: PMC9834698
Gene lists read by software from the paper's tables and supplementary files (Rummagene). Names were converted to human gene symbols, whatever the organism studied; row order is not kept.

Column: TCA-14-156-s001.xlsx-Sheet1-Description_Below_is_a_list_of_EMT-relevant_gene_products_created_by_a_review_of_the_literature
Caption: TABLE S3. Epithelial‐mesenchymal transition‐relevant gene products created by a review of the literature  Click here for additional data file
Genes (143): ABCC3, ABHD11, ADGRG1, AGR2, AKR1B10, AP1M2, ARHGAP32, ARHGAP8, ATP2C2, AZGP1, BCAS1, BIK, BSPRY, CBLC, CD24, CD2AP, CDC50B, CDH1, CDS1, CEACAM1, CEACAM5, CEACAM6, CEACAM7, CKMT1A, CLDN3, CLDN4, CLDN7, CORO2A, CXADR, CYB561, DDR1, DHCR24, DSG2, DSP, EHF, ELF3, ELMO3, EPB41L4B, EPCAM, EPN3, EPS8L1, EPS8L2, ERBB2, ERBB3, ESRP1, ESRP2, EXPH5, EZR, F11R, FA2H, FAM174B, FGFR3, FUT2, FUT3, FXYD3, GALE, GALNT3, GALNT7, GDF15, GMDS, GPRC5A, GRHL2, HDHD3, IL20RA, INAVA, IRF6, JUP, KRT18, KRT19, KRT7, KRT8, LAD1, LLGL2, LRRC1, LSR, MANSC1, MAP7, MAPK13, MISP, MLPH, MPZL2, MST1R, MUC1, MYO5C, MYO6, NQO1, OCLN, OVOL2, PERP, PGCKA1, PHLDA2, PKP3, PLLP, PLPP2, PLS1, POF1B, PPL, PRR15L, PRSS8, PSCA, PTK6, PTPRF, RAB11FIP1, RAB25, RAPGEFL1, RBM47, RNF128, S100A14, S100P, SCNN1A, SDC4, SH3YL1, SLC16A5, SLC35A3, SLC44A4, SLC67A1, SORD, SPAG1, SPINT1, SPINT2, ST14, STAP2, STYK1, SYNGR2, TACSTD2, TFF1, TFF3, TJP2, TJP3, TMC5, TMPRSS2, TMPRSS4, TOB1, TOM1L1, TOX3, TPD52, TRPM4, TSPAN1, TSPAN8, TTC39A, TUFT1, VAMP8, VAV3

Column: TCA-14-156-s001.xlsx-Sheet1-Unnamed_2
Caption: TABLE S3. Epithelial‐mesenchymal transition‐relevant gene products created by a review of the literature  Click here for additional data file
Genes (169): AKAP12, AKT3, ANGPTL2, ANK2, AP1S2, ASPN, AXL, BGN, BICC1, BNC2, C1R, C1S, C1orf54, CALD1, CAV1, CAVIN1, CCL2, CCL8, CD163, CDH11, CDH2, CDK14, CEP170, CHN1, CHRDL1, CLEC2B, CLIC4, COL14A1, COL15A1, COL5A2, COL6A1, COL6A2, COLEC12, CRISPLD2, CRYAB, CSF2RB, CSRP2, CTSK, CXCL12, CXCL13, CXCR4, CYP1B1, DCN, DDR2, DPT, DPYSL3, DSE, ECM2, EFEMP1, EFEMP2, EMP3, ENPP2, EVI2A, F13A1, FAP, FBLN1, FBN1, FERMT2, FGL2, FHL1, FLI1, FLRT2, FN1, FSTL1, FXYD6, FYN, GAS1, GEM, GFPT2, GIMAP4, GIMAP6, GLIPR1, GLYR1, GNG11, GPM6B, GREM1, GUCY1B1, GZMK, HEG1, IFFO1, IGF1, IGFBP5, IL10RA, ISLR, ITM2A, JAM2, JAM3, JCAD, KCNJ8, LHFPL6, LOX, LY96, MAF, MAFB, MAP1B, MEOX2, MFAP4, MMP2, MOXD1, MPDZ, MRC1, MS4A4A, MS4A6A, MYH10, MYL9, MYLK, NAP1L3, NR3C1, NUAK1, OLFML2B, OLFML3, PALM2AKAP2, PCOLCE, PDGFC, PDZRN3, PLEKHO1, PLN, PLXNC1, PMP22, PTGDS, PTGIS, PTPRC, PTX3, QKI, RARRES2, RECK, RGS2, RUNX1T1, SACS, SAMSN1, SDC2, SERPINF1, SERPING1, SFRP1, SFRP4, SLC2A3, SLIT2, SNAI2, SOBP, SPARC, SPARCL1, SPOCK1, SRGN, SRPX, STON1, SYNE1, SYNE3, SYNM, SYT11, TAGLN, TCF4, TNC, TNS1, TPM2, TRPC1, TUBA1A, TUBB6, TWIST1, UCHL1, VCAM1, VCAN, VIM, VSIG4, WIPF1, WWTR1, ZCCHC24, ZEB1, ZEB2, ZFPM2
